Paper: PMC4407539
Gene lists read by software from the paper's tables and supplementary files (Rummagene). Names were converted to human gene symbols, whatever the organism studied; row order is not kept.

Column: 12864_2014_6984_MOESM1_ESM.pdf-15-C4BP
Caption: analysis: complement and coagulation cascades with a p-value of 3.13 × 10−19 (Additional file **2**)  Additional file 1: Table S1.: Real-Time PCR primers used in this study. Table S2. Gene ontology analysis of Epinephelus coioides larvae. Table S3. KEGG pathway enrichment analysis of Epinephelus coioides larvae. Table S4. Summary of the variations in complement-related gene expression between controls and grouper challenged with Vibrio alginolyticus. Table S5. Summary of the variations in phagocytosis-related gene expression between controls and grouper challenged with Vibrio alginolyticus. Table S6. Summary of the variations in antimicrobial peptide gene expression between controls and grouper challenged with Vibrio alginolyticus. (PDF 360 KB)
Genes (5): C5, C6, C7, C9, CD55
